Paper: PMC8293746
Gene lists read by software from the paper's tables and supplementary files (Rummagene). Names were converted to human gene symbols, whatever the organism studied; row order is not kept.

Column: fimmu-12-671025.nxml--Gene_Name
Caption: designed using Primer 3 Input software, the primers for candidate genes were shown in **Table 1**  Primers used for qPCRβ-actinIDO1KMO-1KMO-2KMO-3DDCHAAOACMSDBcl-xLTJP1TJP2N-cadherinIL6IL17IL18
Genes (9): IL17A, IL18, DDC, TJP1, ACMSD, IDO1, HAAO, TJP2, IL6
